Gene lists read by software from the paper's tables and supplementary files (Rummagene). Names were converted to human gene symbols, whatever the organism studied; row order is not kept.

Genes (89): IL6 IFNA1 TICAM2 RELA BTK CD80 B2M MAP4K4 TLR3 TLR7 IRF3 RPL13A IRF1 TNFRSF1A ACTB IKBKB TLR10 PPARA IFNG EIF2AK2 JUN TNF NFRKB RIPK2 PRKRA CXCL10 MYD88 IFNB1 IL12A HSPD1 ECSIT CD86 MAP2K3 NFKBIA ELK1 LTA MAP3K7 TLR4 GAPDH NR2C2 SIGIRR IRAK1 PTGS2 TIRAP HMGB1 SARM1 LY96 CCL2 NFKBIL1 TICAM1 TBK1 CD180 TLR9 TAB1 CSF2 UBE2V1 MAPK8IP3 CD14 FOS NFKB1 NFKB2 FADD TRAF6 IL2 CLEC4E TLR2 IL1A CHUK IL1B IL10 TLR5 LY86 TLR6 HPRT1 MAP2K4 CXCL8 IRAK2 TLR1 TOLLIP CASP8 HRAS MAPK8 UBE2N CSF3 PELI1 REL TLR8 MAP3K1 HSPA1A
Column: pone.0143077.s011.xls-Gene_Table-Unnamed_3; pone.0143077.s011.xls-Average_Ct-Unnamed_1; pone.0143077.s011.xls-Average_Delta_Ct-Unnamed_1; pone.0143077.s011.xls-2_-Avg_Delta_Ct-Unnamed_1; pone.0143077.s011.xls-Fold_Change-Unnamed_1; and 2 more
Caption: Raw Data for Fig 9.(XLS)  Click here for additional data file

Paper: PMC4651328
